Source: Rummagene, which extracts columns of genes from supplementary tables. Genes are given as human symbols even where the study used another organism, and not in the table's order.

Genes (7): CEACAM5, SELE, CEACAM8, CD14, PTPRC, ITGB3, GYPA
Column: ZJEV_8_1688936.nxml--Unnamed_1
Caption: and cellular origin of EVs were measured in plasma of healthy humans as described (**Table 1**)  Concentration and cellular origin of extracellular vesicles in human plasmaBiomarkerCD235aCD66eCD66bCD45CD14CD62ECD61PS (annexin V)PS (lactadherin)

Paper: PMC6853244
